Paper: PMC4748310
Gene lists read by software from the paper's tables and supplementary files (Rummagene). Names were converted to human gene symbols, whatever the organism studied; row order is not kept.

Column: ACN3-3-070-s002.xlsx-Genelist_Gene_MCA_vs_Cont-Probeset_ID; ACN3-3-070-s002.xlsx-Genelist_Gene_MCA_vs_Cont-Gene_Symbol
Caption: Table S1. Genelist_Gene_MCA versus Cont. List of genes with unadjusted P < 0.001 between MCA and control groups. Gene ID are from RefSeq, and XLOC refers to novel RNAs identified in study. These data were used to create Figure 3C and D. Table S2. GO_Gene_MCA versus control. Gene ontology analysis of gene IDs from Table S1. Table S3. Genelist EXON MCA versus control. List of exon fragments significantly different between control and MCA groups (Unadjusted P < 0.001). Column ID are chromosomal coordinates and GeneID from RefSeq, and XLOC refers to novel RNAs identified in study. These data were used to create Figure 4C and D. Table S4. Genelist EXON NIHss0. List of exon fragments significantly different between different NIHSss0 groups (Unadjusted P < 0.001). Column ID are chromosomal coordinates and GeneID from RefSeq, and XLOC refers to novel RNAs identified in study. These data were used to create Figure 4E and F. Table S5. Genelist EXON prognosis. List of exon fragments significantly different between patients with above average (Good) or below average (Poor) improvement in NIHss score between admission and discharge (Unadjusted P < 0.001). Column ID are chromosomal coordinates and GeneID from RefSeq, and XLOC refers to novel RNAs identified in study. These data were used to create Figure 5C and D. Table S6. Genelist EXON NIHss1. List of exon fragments significantly different between different NIHSss1 groups (Unadjusted P < 0.001). Column ID are chromosomal coordinates and GeneID from RefSeq, and XLOC refers to novel RNAs identified in study. These data were used to create Figure 5E and F. Table S7. Model for Prognosis. List of 30 exon fragments with best model for prediction based on Support vector machine modeling and Bootstrap cross validation on groups of 10. Table S8. Model for diagnosis. List of 90 exon fragments with best model for prediction of diagnosis based on Support vector machine modeling and Bootstrap cross validation on groups of 10  Click here for additional data file
Genes (71): PITPNM2, CXCL5, RNF175, CLK4, SLC30A1, ZFYVE26, FABP5, HBZ, TMEM165, MACO1, ZXDC, HBA1, CD300E, ASCC2, GYPC, ZNF117, TG, SLC25A39, BAG6, TOB2, FOXO4, HIPK2, PTGS1, CHIC2, TNRC6C, SPTBN1, BCOR, MEF2A, ATP6V0C, FBXO7, KDM4A, CSGALNACT2, SKI, GASK1B, MED28, UBE2J1, MAF1, ZNF384, HECTD4, DCP2, NOB1, JAK2, GNA12, SIN3A, BCL2L1, CSNK2B, TESC, SLC71A2, BNIP2, OSTM1, RANBP10, TLR6, PAG1, TLR2, TMEM63B, DNAJB2, IGF2BP2, ARHGEF7, PTMS, TSLIG1, USP36, AGFG1, SAP130, KCTD12, NUFIP2, HYCC2, RPA1, C9orf72, DOP1B, URGCP, PAX5
